Paper: PMC4621745
Gene lists read by software from the paper's tables and supplementary files (Rummagene). Names were converted to human gene symbols, whatever the organism studied; row order is not kept.

Column: elife09207s001.xls-Sheet1-Orthologous_human_gene
Caption: sets (Cluster B) and correlated with Spop morpholino for others (Cluster A) (Figure 2D, **Figure 2—source data 1**)  List of genes contained in blocks A, B, and C in the heatmap in Figure 2D.Provided as excel file.DOI: http://dx.doi.org/10.7554/eLife.09207.010
Genes (142): CCL23, ASTL, HTR1E, SLC18A3, SEBOX, SLC26A6, FABP9, H4C5, GNA15, MYO1H, GPR35, ERP27, RHOH, KLF10, GPR78, TRIM35, NETO1, PTAFR, LGSN, CHRNA9, PDE1C, GNGT2, KCNK12, ANG, CCR8, HPD, CD163L1, AHSG, GBGT1, TCF23, OCSTAMP, STPG4, SPTSSB, THAP9, ACOT1, SOD3, HCRT, NPAS4, RASD1, IL34, SP100, TSG101, GPR148, RPRML, LRRC15, GGT1, FAT3, CFAP97D1, URGCP, TEX11, RSAD2, CTRL, DPEP1, GIMAP8, RNF182, MAGEE1, PLEKHB1, CD22, HRH2, IYD, SLCO1B3, ECM1, GGTLC1, GGTLC3, BEST2, IFI44L, SPACA5, ENPP7, KLK6, PTCHD3, ADIPOQ, LRRTM2, CPXM2, HGFAC, MR1, G6PC1, KCNJ4, DMPK, IL17RA, OVGP1, NEK5, DNAJC22, BRCA1, RBBP6, FGF23, IGFN1, ANKMY2, H4C8, C5AR1, TTC36, KYAT3, EVA1C, TRHR, PRF1, EPHX3, AREG, TAS1R3, CABP7, H4C2, MTDH, GPT2, CBLN1, CELA1, NTF4, CX3CR1, RNF213, PJVK, MAPKAPK2, GIMAP4, KCNJ8, GZMH, NLRP6, CYSLTR1, IL11, SMIM24, HESX1, FIGLA, CACNA2D2, UNC13A, GSG1, CAD, H4C11, DMC1, CTRB1, PGBD4, EHD2, RLN3, TAAR8, OR52N5, CCR9, CRYGB, TAAR6, GPRC5A, CD200, POGK, FUT9, NPY, OMP, IFI44, RETSAT, TNFRSF14, SYT5
